Paper: PMC9465404
Gene lists read by software from the paper's tables and supplementary files (Rummagene). Names were converted to human gene symbols, whatever the organism studied; row order is not kept.

Column: 19_e190025.nxml--Gene
Caption: to Ensembl database [23], human genome had seven actin genes and seven actin-like genes (**Table 1**)  Actin proteins identified in human genomeACTA1ACTA2ACTC1ACTBACTBL2ACTG1ACTG2ACTL6AACTL6BACTL7AACTL7BACTL8ACTL9ACTL10
Genes (14): ACTA1 ACTA2 ACTB ACTBL2 ACTC1 ACTG1 ACTG2 ACTL10 ACTL6A ACTL6B ACTL7A ACTL7B ACTL8 ACTL9
